Paper: PMC12527980
Source: Rummagene, which extracts columns of genes from supplementary tables. Genes are given as human symbols even where the study used another organism, and not in the table's order.

Column: IMT2-4-e70080-s002.xlsx-Table_S3-Unnamed_2
Genes (24): SLC27A4, PDK3, CD36, MYH2, MCM2, MMUT, TJP1, GAPDH, BAX, FABP2, MKI67, PCNA, TPM4, ANLN, NDUFB6, APOB, NDUFV1, CASP3, MTTP, FABP1, PFDN6, ATP5MG, IDH3G, APOA1
